Paper: PMC10115816
Gene lists read by software from the paper's tables and supplementary files (Rummagene). Names were converted to human gene symbols, whatever the organism studied; row order is not kept.

Column: 41598_2023_31153_MOESM7_ESM.docx-0-Gene
Caption: control. All the primers of IRGs in the risk model are displayed in Table **S4**  Supplementary Table 4
Genes (10): FLT3, CCL24, NPR3, ANO6, CD274, CTLA4, ULBP2, TNFRSF8, GAPDH, TSLP

Column: 41598_2023_31153_MOESM5_ESM.xlsx-Table_S2-Table_S2_The_detailed_information_of_IRGs
Caption: database of immune regulators and markers. Detailed information on IRGs is shown in Table **S2**  Supplementary Table 2
Genes (1375): ECPAS, PSMD8, AVPR1B, LEFTY2, CD209, NR3C2, PLXNB2, LCN1, GPHA2, CRABP1, LTBP4, GDF5, ADAR, LACRT, HTR3D, IKBKE, PI3, DDX17, RNASE7, JUND, NFATC2, TSLP, PLXNA4, CRIPTO3, GRB2, TRIM22, MARCO, C5, CD79A, NR4A1, ACKR1, PPP3R1, MX1, NCK1, APOD, WNT5A, CLEC4M, PLXNC1, HJV, KIR2DS3, PTGER1, CNTF, GREM1, BMPR1B, CCR4, OSTN, SDC4, TXLNA, INHA, TRPC4AP, CCL3L1, ESM1, CHGA, ORM1, IL17B, NR1H2, GDF2, S100A2, CD28, INHBA, ESRRA, CCL28, DEFB123, GALR3, ELAVL1, CSH1, AGT, SEMA4B, JAG1, TAFA2, CSF2RA, MAPK8, TCF7L2, IRF3, CYBB, SEMA6B, SEMA3E, COLEC10, CMKLR1, IL5, ANGPTL6, PSME2, CCR6, IFNGR1, CRHR1, OAS1, PTPN6, MMP12, PAK5, PLSCR1, S1PR1, BDNF, IFNA10, DEFB115, NOX3, LALBA, OSM, HTR3E, EED, IL1RN, GNRH2, VIM, PTH1R, IFNAR1, IRF1, CRIPTO, NR2C2, SOCS3, ANXA6, OLR1, CD3D, BID, S100A8, PTGFR, PF4V1, PPARG, FGF19, NFYB, BMP7, IL17A, TAFA5, PLXNB3, SEMA3C, CARD11, PTH, CD1D, S100A9, NRG3, DMBT1, HTR1A, IL1R1, CCR1, ADIPOR1, PTGER2, CD320, GPI, CCL17, UCN, SLC22A17, LCN15, BMP6, CYLD, VGF, NOX1, GPR33, DEFB124, CCL27, LAT, ACKR2, PENK, CXCR2, SST, RXRG, TRIM5, TG, PSMD14, CD74, HLA-DRA, MAVS, AVPR2, ACVR2B, UNC93B1, PROK1, PDF, FAM3B, BCL3, CXCL12, S100Z, ANGPTL3, GIP, ACTA1, FCN2, BTC, CMTM1, HLA-DRB1, ECD, TNFRSF8, RAET1E, AP3B1, ROBO3, MCHR1, CD48, EDN2, PML, IFNW1, BPIFB3, CD4, APLNR, FABP5, FLT3LG, ISG20, TK2, STAT1, PIK3R1, PLXNA1, IL12A, IGF1, IL17RC, CRH, S100A7, CCL26, CLCF1, CTSB, KLKB1, MC2R, GNAI1, THRA, SLC29A3, KLRC2, CD244, EDNRB, STING1, INPP5D, SEMA7A, NR5A1, TACR1, PRTN3, TLR8, EPGN, CGB2, ACVRL1, IL19, LHCGR, LGR5, FABP2, SORT1, IFNK, LCN2, ERAP2, CX3CL1, NCOR2, LECT2, TKFC, NOD2, IL37, IL27, PRLR, BMP2, ITGAL, ADRB2, DEFB126, VEGFB, LILRB3, CXCL13, SSTR5, TAPBPL, CCK, SOCS1, FSHB, CCL22, DEFB125, IL4R, APLN, IL2RA, TLR1, CHUK, TLR4, KLRC1, ACVR1B, PLAU, IL31, NCR2, PSMC3, RARB, IFNA14, TNFSF14, FABP12, PTH2, GDF15, AKT3, IFIH1, HLA-DRB3, GCG, MAP2K2, PLXNA3, ADIPOR2, IL10, LYN, TNFSF4, IL33, CCL25, PPP3R2, IKBKG, TNFRSF11A, PSMD2, FGF21, CD19, BPIFB1, MTNR1B, HCST, OSGIN1, PSMD5, GLP1R, JAK2, ACVR2A, GREM2, KIR2DL5A, CTSS, CELA1, SH3BP2, PSMC6, IFNA13, PROC, AGER, ILK, PROCR, SECTM1, PTGDS, LTB, RHOA, DEFB103B, LIMS1, IGF1R, IL9R, NOS2, A2M, INSL5, CCL18, RAC2, DEFB1, TFRC, NR5A2, DEFB134, CHP1, SCG2, HFE, AEN, HRG, TGFBR2, NODAL, IFNGR2, S100P, CMTM8, INHBB, CYSLTR2, PDIA2, NR4A3, S100A3, PSMD13, IL13RA2, PAK6, LCN10, PTHLH, PPIA, GIPR, FGF20, NR4A2, TPT1, SEMA6D, CBLB, B2M, CD81, DEFB121, NPPA, IL17RB, IL17F, LOC102723407, RASGRP3, FGF1, JUN, CSF2, IL26, NDRG1, INS-IGF2, TLR7, ARAF, MUC5AC, CALCB, ELANE, NFYA, RXRA, PAK2, CMTM2, INSL6, PSMD1, SEMA3G, SEMA6C, BPIFB4, DEFB106A, S100A16, APOH, SYTL1, CSF3, APOM, HAMP, TNFRSF4, ITGAV, TMPRSS6, HLA-DQA2, BPIFA3, LTBP2, LMBR1L, RFXAP, NCR1, RELB, DAXX, PSMD11, RNASEL, IRF5, IL18R1, XCL2, TGFB1, BMP10, CYSLTR1, NPR3, HNF4A, CDC42, LGMN, S100B, ULBP3, IFNA7, TNC, CCL24, CCL1, HSPA1A, BMP8B, DEFB112, TNFRSF13B, NTF3, SDC2, CD1E, REG1A, PRF1, IGK, FCGRT, IL1RAP, PLAAT4, PGR, CCL4, FABP4, GNRHR, CNTFR, PLAUR, CBLC, VIPR2, ACTG1, TAFA4, S100A1, IL10RB, FGF14, EBI3, DEFB106B, VAV3, AGTR2, FGF17, AGRP, DEFB110, PPBP, CSRP1, ROBO1, NR2C1, CGB1, KIR2DL4, CCL4L2, AMBN, RFXANK, DCK, RARA, GDF7, S100A7A, CLEC11A, IL20RA, IGH, RBP7, COLEC12, AMHR2, IL38, CBL, TNFRSF10D, NR0B2, IL1R2, PDYN, CCL15, GAST, ADA2, IL22RA2, FIGNL2, IFNA1, GDF11, ZAP70, CCN2, CCRL2, GHR, LGR6, RBP5, PTH2R, PRLHR, CD70, HLA-G, ACVR1C, SEMA5B, SLPI, NUDT6, PSMD3, IL6R, BCL10, CKLF, ENDOU, HDAC1, PSPN, ANGPTL1, HLA-DMB, KLRK1, HTN1, DEFA1B, IFNA17, PTGER4, SEMA3F, PYY, PDGFD, BST2, STAB2, IL36R, PSME1, RETNLB, SCT, CRLF1, LEFTY1, FASLG, FAS, NFKBIA, IL10RA, GDF1, DEFB105B, PLXNA2, SH2D1A, TCHHL1, CD1A, SEMA3B, IL36B, NFKB1, CCL19, NRG2, SPAG11A, CD22, NGFR, UCN2, CCR7, CCL14, SEMA4D, INSL3, CXCL14, RXFP3, RASGRP1, RNASE2, LIFR, BMP15, LTBP3, HLA-DMA, HSPA8, RXRB, CD3E, PSMB8, IFI30, IL32, IL21, HSP90AB1, AZGP1, TNFRSF10B, DEFB119, MPO, MICA, GSK3B, S100A5, IL11RA, CRHR2, SEMA3A, PPARD, AIMP1, RAC3, NAMPT, TSHR, CCR10, CXCL5, FPR1, PIK3CG, CCN3, CCL21, LTA, TXK, IL9, TNFRSF11B, MAP3K14, SHC1, CHIT1, FAM3C, CSF1R, LHB, PAK1, CCL20, NR1D2, CRABP2, IFNE, TLR3, CXCL6, CXCL10, FPR2, CAMP, ADCYAP1R1, NPFF, CCR3, FABP3, DEFB105A, TNFRSF1B, MCHR2, VAV2, TNFSF15, EGF, ERAP1, PSMC2, NTS, BPIFB6, GMFB, NFATC4, CSK, NFAT5, HSPA5, ISG15, PNOC, HRAS, PTK2B, AKT1, SLC10A2, OPRD1, RARG, SERPIND1, CASP3, TMSB10, NENF, BPIFB2, NRG1, CCL11, PDCD1, DEFB107B, GDF3, SEMA5A, SAA2, CCL23, FGA, CSH2, MUC4, CSF3R, ACKR3, ADM, IL13, CTLA4, CTSE, UMODL1, CGB5, CCN1, CX3CR1, ANGPT4, CXCR6, IRF7, RXFP1, NDP, FYN, FSHR, CD8A, TNFRSF19, GHSR, ACKR4, PRDX2, EGFR, DEFA6, BIRC5, LCN6, SSTR2, POMC, CCR5, AHNAK, NR1I3, GRP, DEFA1, PGC, DEFB131A, NTF4, MASP2, ESRRB, IL13RA1, DEFB131B, KL, VIP, PIK3R5, SEMA6A, GUCA2A, IL5RA, CD40, ITGB2, PPP3CB, PSMD7, RAET1G, BMPR2, TOR2A, AMELX, IL18RAP, CALCA, NR6A1, EDN3, PAK4, OXTR, TGFB2, CGA, PRDX1, NOS1, CXCL9, CXCL1, HLA-C, DEFB114, ANGPTL2, HTR3B, PTGDR, DEFB130B, DEFB108B, PCSK1, UCN3, HDGF, CGB3, IL12B, FGFR3, VIPR1, HSPA2, CD3G, IL31RA, PDGFRA, DEFB130A, PSMD6, S100A14, S100A12, PLXND1, AZU1, CALCR, VTN, INHBE, IL22, ADM2, TNFSF8, PDGFRB, SOS1, KCNH2, NFKBIE, NRP1, NOX5, F2R, FLT1, NR1H3, SEMA3D, NMB, CAT, AVPR1A, IL36G, BECN1, KITLG, AKT2, IFNA6, NR2E3, INSR, FGF6, PF4, VEGFD, IL23A, HLA-DRB4, DEFB104A, ITK, IL17RD, DEFB127, SLIT1, RABEP1, CALCRL, SPAG11B, ROBO2, ABCC4, CR2, HLA-DRB5, KDR, KLRC3, IFNA5, KNG1, IFNLR1, HLA-DPB1, EPPIN, NCK2, TAFA3, NEO1, DEFB129, NR1D1, TMSB4Y, PLXNB1, CCR9, CCL4L1, CCL5, RABEP2, LMBR1, HMOX1, FGF23, IL6ST, IL25, INHBC, GPER1, CSHL1, C5AR1, PRKCB, MC1R, GHRH, HNF4G, KIR3DL2, MX2, TSHB, IL7R, KIR3DL3, PDGFA, CCL13, ICAM1, PSMD4, BMP8A, GH2, IFNG, CCL3, HGF, TNFRSF10A, MAPK1, NEDD4, HLA-DOA, BPI, IKBKB, JAK1, FGF2, BPIFC, CMTM7, NPPB, SFTPD, ARRB1, MAP3K8, S100A13, DEFB103A, RBP1, GBP2, THPO, RAF1, IL17RA, PRLH, BRAF, GDNF, IFNA16, MAPT, NCR3, CDK4, PRKCA, MANF, CD1C, NR2F1, SEMA4G, STC1, GLP2R, PSMC1, IL24, BRD8, TNFRSF12A, IL34, CCR8, RETN, MLNR, HTN3, SHC3, SEMG2, KIR2DS4, CSF1, IL21R, SOS2, XCL1, CTSG, ADRM1, GDF10, PAK3, C3, MICB, GRN, VEGFA, ACO1, MC3R, IFITM1, IL33R, SCGB3A1, IGL, FGF3, FABP6, CCL3L3, BACH2, CMTM3, BLNK, CANX, CRLF3, CACYBP, RORC, LIF, SLIT2, ADIPOQ, PTAFR, APOBEC3F, BTK, VAV1, SRC, SH2D1B, TAP1, AGTR1, NR2E1, MPL, LTF, CCL2, RFX5, KIR2DS1, ZC3HAV1, HSPA6, OXT, HLA-B, TIE1, PDGFC, TNFRSF21, SHC4, SP1, SSTR1, IL12RB1, DCD, LEPR, GNLY, GHRHR, RORB, PSME3, SHC2, CETP, S100A6, PPP4C, KIR2DL1, ANOS1, XCR1, PI15, KLRC4, CXCL16, FGFRL1, MDK, TNFAIP3, DEFA3, GPR32, DUOX1, OPRL1, IAPP, CCL7, GAL, TAC1, IL27RA, CREB1, PTN, IFNA4, TNFRSF25, TGFB3, ENG, SERPINA3, CMTM5, APOBEC3H, ICAM2, SLC11A1, KRAS, SEPTIN7, OASL, CTSL, PROK2, TNFRSF9, HSPA1B, NR1H4, TNFRSF6B, HLA-DQB1, CXCL3, AMH, ALB, TAPBP, DEFB113, IL20RB, PMP2, OPRM1, IL6, BPIFA1, LEP, SEMA4A, CD79B, AQP9, GNRH1, IFNB1, CLDN4, RBP4, OPRK1, HLA-A, IFNAR2, NFKBIZ, TEK, IFNA2, TMSB4X, TRIM27, MIA, GMFG, CRP, MMP9, NLRX1, CXCL11, TNFSF9, PGLYRP2, FGF11, LYZ, IFNA8, AR, SPP1, FGF10, BMP1, GRK2, AVP, DEFB107A, RLN1, PGF, IFNL3, KIR2DL3, HTR3C, VCAM1, PPP3CA, HLA-E, IL22RA1, PRKCG, INSL4, TMSB15A, LCNL1, LCP2, C5AR2, IDO1, MTNR1A, BMPR1A, NR0B1, PGLYRP1, IL12RB2, TRHR, HSP90AA1, NFKBIB, TLR2, IGF2, DEFB132, FGF7, PTK2, TBK1, LTBR, CXCL2, NRP2, MASP1, EDNRA, TINAGL1, ULBP1, TGFBR1, CD8B, NRG4, CD72, TNFRSF14, SEM1, LGR4, CMTM4, GALP, LTB4R2, APOBEC3A, TNFRSF10C, EPOR, GALR2, TUBB3, NR2F6, HLA-DOB, S100G, CRIM1, CXCR5, TNFSF12, SBDS, GKN1, LEAP2, GRAP2, LOC102724971, FAM3D, PPP3CC, OBP2A, ARG2, ZYX, IL11, TMSB15B, CHP2, KIR3DL1, SLC40A1, RNASE3, CCL8, ANGPTL5, TNFRSF18, CIITA, RAET1L, PAEP, MYDGF, IFNL2, HBEGF, RAC1, TYK2, CER1, CMA1, MAP2K1, NGF, PLTP, THRB, WFIKKN1, SEMA4C, PDIA3, MR1, DEFB104B, TNFSF10, TAFA1, DHX58, SFTPA2, IL2RB, BPHL, PPY, TRAF3, STC2, IL16, DKK1, UBXN1, LPA, DEFB135, NFATC1, CHGB, CXCR4, IL2, GPHB5, RORA, ISG20L2, LCN9, ORM2, IL3RA, S100A10, RLN2, CXCR3, TNFSF13, FGF22, PDGFRL, SEMG1, MLN, CD14, PDGFB, FCGR3B, PGRMC2, DEFB128, CD40LG, NRAS, SEMA4F, FGF16, PPARA, HCK, FGFR2, RXFP2, APOBEC3G, IREB2, HTR3A, FGF5, FURIN, GDF9, PIK3CD, IGF2R, GPR17, SCTR, DEFB116, EIF2AK2, CXCL17, UTS2, LCN12, NR1I2, FLT3, ICOS, LTBP1, IL23R, HLA-DPA1, NFYC, CRLF2, FCGR2B, FLT4, FCGR3A, EDN1, CALR, PSMC5, TFR2, CDNF, NOX4, DLL4, IL17D, ELN, ARTN, RLN3, PTPRC, MSR1, PMCH, TNF, FABP7, PIK3R3, OGFR, SPINK5, BMP5, CORT, ULBP2, IL36RN, THBS1, HSPA1L, LANCL1, DEFB4A, RSAD2, CGB8, LBP, SFTPA1, TEC, EPO, VEGFC, TPM2, S100A11, PLCG1, PRKCQ, UTS2B, PDK1, IFNA21, EREG, ANGPTL7, MSTN, TANK, MET, SOD1, MIF, IL17C, FOS, DEFA5, HMGB1, PGLYRP3, MC4R, IL15RA, GCGR, IL18, S1PR2, TNFRSF13C, DEFB136, R3HDML, PTX3, LTB4R, IL1B, TNFRSF17, AREG, PRL, IFNL1, FGFR1, IL1A, JAG2, LCN8, STAT3, DEFB4B, MAPK3, CST4, CXCR1, PCSK2, ESR1, SDC3, TRH, LRSAM1, MBL2, TAP2, PSMC4, OBP2B, FGR, NOD1, CTF1, FCER1G, CXCL8, IL20, NPR1, NR2F2, DUOX2, NFATC3, DES, HDGFL3, GDF6, IL17RE, CSF2RB, BMP3, QRFP, ADRB1, TNFSF11, REG3G, CGB7, IL3, OSMR, ESR2, GHRL, VDR, NPPC, SLURP1, DEFA4, FGFR4, PTGS2, ANGPT1, MALT1, PTGER3, LCK, CMTM6, C8G, PTGDR2, LRP1, NRTN, IL7, WFDC2, APOBEC3C, PSMD10, INS, IL15, IL2RG, HLA-F, PIK3CB, PLCG2, GFAP, CD1B, CSPG5, TGFBR3, SKIC2, PIK3R2, HSPA4, BMP4, NMBR, PIK3CA, TYMP, FGF18, TNFRSF1A, FGF9, TNFSF18, PLA2G2A, F2RL1, RELA, OGN, FGF13, KLRD1, FGF8, DEFB118, HLA-DQA1, CCL16, TNFSF13B, GZMB, KIR2DL2, NPY, SAA1, FGF12, TGFA, KIR2DS5, CDH1, IL4, BPIFA2, UBR1, IRF9, MAPK14, TYROBP, ANGPTL4, ESRRG, SDC1, ZC3HAV1L, RBP2, FGF4, RIGI, NR3C1, C3AR1, GH1, PGLYRP4, FABP9, PTPN11, IL36A, CD247, SYK, CD86
